Paper: PMC6305686
Gene lists read by software from the paper's tables and supplementary files (Rummagene). Names were converted to human gene symbols, whatever the organism studied; row order is not kept.

Column: main.nxml--Gene_Symbol
Caption: GRB10 were the potential binding targets of miRNA-31-5p. As shown in Figures 4A–4F and **Table 1**  The Predicted Target Genes of miRNA-31-5p Using TargetScan SoftwareFRKCBLJAZF1TEX261ZNF703GRB10
Genes (6): CBL, FRK, GRB10, JAZF1, TEX261, ZNF703
